Source: Rummagene, which extracts columns of genes from supplementary tables. Genes are given as human symbols even where the study used another organism, and not in the table's order.

Genes (73): ABHD4, ABL1, ACP1, ACTB, ACTG1, ADAMTSL1, ADCY10, AFAP1L1, AFP, AKT1, AKT2, AKT3, ANGPTL2, ANGPTL4, ANKRD13C, ANXA2, ANXA5, APOBEC3G, AR, ARHGDIA, ARHGDIB, ARHGEF7, ATF2, ATF4, BAD, BAG1, BAG4, BAK1, BAX, BCAR1, BCL2, BCL2L1, BCL2L11, BCL2L15, BCL2L2, BDNF, BID, BIN1, BIRC3, BIRC5, BLNK, BMF, BMP6, BNIP3, BNIP3L, BRAF, BRCA1, BRCA2, BRMS1, BSG, BST2, BUB1, BUB3, C5AR1, CALR, CASP10, CASP2, CASP3, CASP6, CASP8, CASP9, CAV1, CBL, CCAR2, CCDC178, CCDC80, CCN1, CCN2, CCN6, CCND1, CCR7, CD151, CD24
Column: 12920_2025_2288_MOESM1_ESM.docx-1-ABHD2

Genes (73): CD44, CD63, CDC25C, CDC42, CDCP1, CDH1, CDH2, CDH3, CDK1, CDK11A, CDK11B, CDK2, CDKN1A, CDKN1B, CDKN2A, CDKN3, CDX2, CEACAM1, CEACAM3, CEACAM4, CEACAM5, CEACAM6, CEACAM8, CEBPB, CEMIP, CENPF, CFLAR, CHEK2, CHUK, CLDN1, CLDN18, CLIC4, CLU, CMA1, COL13A1, COL4A2, COPS5, CPEB2, CPT1A, CRABP2, CRYAB, CRYBA1, CSK, CSNK2A1, CSPG4, CTBP1, CTNNA1, CTNNB1, CTNND1, CTTN, CXCL12, CXCL14, CXCL8, CXCR4, CYCS, DAP3, DAPK1, DAPK2, DLG1, DNMT1, DOCK1, DOK2, DYNLL2, E2F1, EDA2R, EDAR, EDIL3, EEF1A1, EEF2K, EFHD2, EGF, SLC2A2, ZNF32
Column: 12920_2025_2288_MOESM1_ESM.docx-1-CD36

Genes (71): EHMT2, EIF2AK3, ELANE, ELAVL1, ELK1, ENDOG, EPHA2, EPHB6, ERBB2, ERBB4, ETV4, EZH2, EZR, F10, F3, FADD, FAS, FASLG, FASN, FBLIM1, FER, FGF2, FN1, FOXA1, FOXC2, FOXO3, FYN, GDF2, GKN1, GLI2, GLO1, GLUD1, GNE, GRHL2, GSK3B, GSTP1, HAVCR2, HGF, HIF1A, HK2, HMCN1, HMGA1, HMOX1, HOXA10, HRAS, HRC, HSP90B1, HSPA1A, HSPB1, HTRA1, HTRA2, HTRA3, ID2, IDH1, IFI27, IGF1, IGF1R, IKBKG, IKZF3, IL17A, IL1RAP, IL6, ILK, INHBB, INSR, IQGAP1, IRF6, IRX1, ITGA2, ITGA3, ITGA4
Column: 12920_2025_2288_MOESM1_ESM.docx-1-EGFR

Genes (50): ITGA6, ITGA8, ITGAV, ITGB1, ITGB3, ITGB4, ITGB5, ITPRIP, JUP, KDM3A, KDR, KIF18A, KL, KLF12, KRAS, KRT14, LAMA3, LAMB3, LAMC2, LATS1, LATS2, LCK, LDHA, LGALS1, LGALS3, LGALS8, LMO3, LPAR1, LRP1, LTB4R2, LTF, MAD2L1, MAOA, MAP2K1, MAP2K2, MAP3K1, MAP3K7, MAPK1, MAPK10, MAPK11, MAPK14, MAPK3, MAPK8, MAVS, MCL1, MDM2, MEGF11, MERTK, MET, MGAT5
Column: 12920_2025_2288_MOESM1_ESM.docx-1-ITGA5

Genes (72): MMP11, MMP13, MMP2, MMP3, MMP9, MNX1, MSLN, MTA1, MTDH, MTOR, MUC1, MUC4, MYBBP1A, MYC, MYH9, MYO5A, NAT1, NDRG1, NFE2L2, NGF, NKX2-1, NOS2, NOTCH1, NOTCH3, NOX4, NQO1, NRAS, NRP1, NTF3, NTRK1, NTRK2, NTRK3, OCLN, OGT, OLFM3, ONECUT1, PAK1, PAK2, PAK3, PAK4, PARP1, PBK, PCNA, PDCD4, PDCD6IP, PDGFB, PDGFRA, PDGFRB, PDK4, PDPK1, PECAM1, PHLDA2, PIK3C2B, PIK3CA, PIK3CB, PIK3CG, PIK3R1, PIK3R2, PIK3R3, PIN1, PIP5K1C, PITPNC1, PLAT, PLAU, PLAUR, PLG, PLK1, PPARG, PPP1R13B, PPP2CA, PPP2R1A, PPP2R2A
Column: 12920_2025_2288_MOESM1_ESM.docx-1-MIR7-1

Genes (72): PPP2R5A, PRDM1, PRDX1, PRDX4, PRKACA, PRKCA, PRKCI, PRKCQ, PRKD1, PRP4K, PTEN, PTGS2, PTHLH, PTK2, PTK2B, PTK6, PTPN1, PTPN11, PTRH2, PXN, PYCARD, QSOX1, RAC1, RAC3, RACK1, RAD9A, RAF1, RANBP9, RB1, RBFOX2, RBL2, RELA, RHOA, RHOB, RHOC, RHOG, RHOQ, RIPK1, ROCK1, ROR1, RPS6KA1, RPS6KA3, RPS6KB1, S100A11, S100A4, S100A7, SATB1, SBSN, SCRIB, SDCBP, SEMA7A, SERPINA1, SERPINB1, SERPINB5, SERPINE1, SESN1, SESN2, SESN3, SETD2, SFN, SFRP1, SH3GLB1, SHC1, SIK1, SIK2, SIRPA, SIRT1, SIRT3, SIRT6, SKI, SKP2, SLC2A1
Column: 12920_2025_2288_MOESM1_ESM.docx-1-PPP2R2D

Genes (71): CCN6, CRIPTO, SLCO1B3, SLPI, SMAD4, SMAD7, SMARCE1, SNAI1, SNAI2, SNCG, SOD2, SP1, SPHK1, SPIB, SPINK1, SPP1, SPTA1, SRC, SRPX2, SRSF3, STAT3, STK11, STK38, TAGLN, TCF7L2, TFDP1, TGFB1, TGFBR3, THBS1, THY1, TIAM1, TIMP1, TJP1, TLE1, TLE5, TLN1, TLR3, TNC, TNFRSF10B, TNFRSF12A, TNFRSF1A, TNFSF10, TP53, TP63, TP73, TPM1, TPP2, TRAF2, TRIM31, TSC2, TSG101, TUBB3, TWIST1, UBE2C, UCHL1, USP11, USP9X, VEGFA, VPS37A, VTN, WNT2, XAF1, XIAP, XRCC5, YAP1, YWHAZ, ZBTB7A, ZEB1, ZEB2, ZG16B, ZNF304
Column: 12920_2025_2288_MOESM1_ESM.docx-1-SLC39A6

Genes (28): ANGPTL2, AR, BIRC5, BRCA2, BUB1, CD24, CD44, CDC25C, CDK1, CENPF, EGFR, ETV4, HOXA10, KIF18A, MMP2, MMP9, MNX1, MYC, NOX4, PBK, PDGFRA, PLAU, SERPINE1, SRPX2, TNC, TNFRSF12A, TUBB3, UBE2C
Column: 12920_2025_2288_MOESM1_ESM.docx-2-id

Paper: PMC12822112
